Paper: PMC11599454
Gene lists read by software from the paper's tables and supplementary files (Rummagene). Names were converted to human gene symbols, whatever the organism studied; row order is not kept.

Column: mmc2.docx-0-Unnamed_1
Genes (5): HDAC6 HDAC9 HDAC2 HDAC5 HDAC1

Column: mmc2.docx-1-Genes
Genes (5): MAP1LC3B CTSD GAPDH LAMP2 CTSB
